Paper: PMC12441009
Gene lists read by software from the paper's tables and supplementary files (Rummagene). Names were converted to human gene symbols, whatever the organism studied; row order is not kept.

Column: BRB3-15-e70754-s002.csv--AGPAT4
Genes (69): ASB18, ATP1B2, ATP8A2, ATP8B3, ATXN2, BCAR3, BLNK, CD4, CDH12, CDH4, CFAP61, CIITA, CLYBL, CSMD1, DDR2, DOCK8, F11R, FARP1, FCGR2A, FGGY, FHIT, FRMPD1, GALM, GMDS, GNAI1, GRAMD4, GRHL2, GRM7, HECW2, HLA-DQA1, HLA-F, ITGA11, KLHL1, LY6G6F, LY6G6F-LY6G6D, MAGI2, MCCC1, MCTP2, MEAK7, MICA, NALF1, NETO1, NTM, NUDCD3, OR7A17, PDLIM1, PLCE1, PPIF, PROSER2, PRSS38, R3HCC1L, RAP1GAP2, RASA3, RBPMS, RYR3, SART3, SEL1L3, SERPINA9, SOX5, SUMF1, TBX15, THSD7B, TLN2, TMEM181, TMEM63C, TSGA10, UBE2G1, USP8, WWOX

Column: BRB3-15-e70754-s004.csv--exposure
Genes (5): BCAR3, FCGR2A, MCTP2, RASA3, TMEM181

Column: BRB3-15-e70754-s003.docx-0-Gene_symbol
Genes (17): AGPAT4, BCAR3, CD4, DDR2, F11R, FARP1, FCGR2A, FRMPD1, HECW2, ITGA11, MCTP2, NUDCD3, PPIF, RASA3, SUMF1, TMEM181, USP8
